Paper: PMC7441372
Gene lists read by software from the paper's tables and supplementary files (Rummagene). Names were converted to human gene symbols, whatever the organism studied; row order is not kept.

Column: iovs-61-10-5.nxml--Unnamed_0
Caption: significantly higher in the CMV+/PSS group compared to the control group (P < 0.01) (**Table 2**)  Comparing the Concentrations (pg/mL) of Each CytokineVariablesIL-1βIL-1RaIL-8IL-10MCP-1EotaxinFGFIFN-γIL-4IL-6IL-7IL-9IL-12IL-13IL-17RANTES
Genes (10): CCL2 CCL5 IL10 IL13 IL17A IL4 IL6 IL6R IL7 IL9
